Paper: PMC12040338
Source: Rummagene, which extracts columns of genes from supplementary tables. Genes are given as human symbols even where the study used another organism, and not in the table's order.

Column: NIHMS2076661-supplement-Supplementary_Material.pdf-2-Target
Genes (5): PAK4 FN1 THBS1 SYT4 PARP10
